Gene lists read by software from the paper's tables and supplementary files (Rummagene). Names were converted to human gene symbols, whatever the organism studied; row order is not kept.

Genes (9): ATM, BRCA1, CASP8, CDK1, FEN1, MLH1, MSH2, MSH3, XRCC5
Column: VMS3-9-1573-s007.pdf-0-Unnamed_0
Caption: The coordinates of the regions of interest and primer sequences are described in Table **S1**  Table S1. List of PCR primers used in the methylation analysis  Click here for additional data file

Paper: PMC10357258
